Paper: PMC4109791
Source: Rummagene, which extracts columns of genes from supplementary tables. Genes are given as human symbols even where the study used another organism, and not in the table's order.

Column: 2040-2392-5-38-S3.doc-0-Frontal_Cortex_2
Caption: LC-MSE analysis resulted in the identification of 11,**3**  Additional file 3: Table S3 Biological classification of differentially expressed proteins identified in the frontal cortex and hippocampus of the NR1neo−/− mouse  Click here for file
Genes (25): TLK2, EHD4, XIRP2, CDC6, HPCA, TPM3, AP1B1, KIF15, TRAF3IP3, BPNT1, LMTK2, CYCS, SURF6, SNAP91, PTMS, MAL2, NKD1, NEFL, TUFM, SECISBP2, DCT, PTGES2, RBM14, NUCB1, GSTM1
